Paper: PMC8615093
Gene lists read by software from the paper's tables and supplementary files (Rummagene). Names were converted to human gene symbols, whatever the organism studied; row order is not kept.

Column: antioxidants-10-01739.nxml--Gene_ID
Caption: differentially expressed between NACQ and placebo: 22 with increased expression and 18 decreased expression (**Table 4**)  The gene identification for a protein, protein name, log2 fold change, and p value adjusted for multiple test corrections in five geldings supplemented with NACQ compared to placeboIncreased expressionMBMitochondriaIDH2ACO2MDH2FHOGDHCOX5ACOX4I1ATP5F1BACADVLASCL1FABP3NNTVDAC2Sarcomere ProteinsZ discCRYABACTN2FLNCPDLIM5MyosinMYBPC1Blood ProteinsALBAPOA1LOC100061692Decreased expressionCysteine SynthesisARMT1Glycolysis/GluconeogenesisPFKMPKMLDHAFBP2GPIPHKA1PHKBENO3PGM1SarcomereMYOM1MYOM2MYH1MYBPC2MYLK2Calcium RegulationSRLATP2A1ANXA6
Genes (39): ATP5F1B, FLNC, ACO2, ATP2A1, NNT, MYOM1, PHKA1, PDLIM5, ANXA6, PFKM, OGDH, MYH1, ALB, PHKB, DCPH1, MYBPC2, MYOM2, MYBPC1, APOA1, FH, ASCL1, LDHA, MDH2, MB, ACTN2, FBP2, ENO3, COX5A, PKM, CRYAB, PGM1, ACADVL, VDAC2, FABP3, GPI, COX4I1, SRL, MYLK2, IDH2
